Paper: PMC7782707 (part 7 of 9)
Source: Rummagene, which extracts columns of genes from supplementary tables. Genes are given as human symbols even where the study used another organism, and not in the table's order.

Column: 41467_2020_20358_MOESM9_ESM.xlsx-BC-downregulated-gene
Caption: of DEGs were detected in each cell type (Supplementary Fig. 3a and Supplementary Data **6**)  Supplementary Data 6
Genes (1549): FAM174C, MAP4K5, KYNU, SCAMP5, PSME3IP1, SKAP2, DHX40, TESC, CLNK, CDK5RAP2, PARP1, ARPP21, MATR3, ENTPD4, ATP8A1, ABHD3, PIP4K2A, TOPBP1, S100Z, IQCB1, TUBGCP3, SCFD2, PLXNA4, LRBA, ZNF644, RB1, BAG3, PCMTD1, DENR, HMBS, SPG11, CPNE3, ZNF407, DHFR, CHM, ZCCHC2, SPTY2D1, SECISBP2, RBAK-RBAKDN, TCOF1, USP10, CSNK1G3, SFPQ, PRR14L, PTDSS1, FRMD4A, USP15, POLK, ILF3, P2RX1, PPM1K, CWC22, ZNF292, RBMX, UBQLN1, ARMH3, TUT4, ZBTB20, NOL8, ZNF318, CPSF2, CCDC141, NKG7, SYT1, GSK3B, ATP2B1, UBTF, RECQL5, R3HDM1, PPA1, PTPN1, KTN1, RSRP1, BATF, TNKS, FAM185A, PPIP5K2, REST, HERC2, SF3B3, MME, NSD1, EIF2AK1, CNOT4, NAT10, ASAP1, RORA, NUDT4, CWC15, NMNAT1, MTMR6, MX1, MED13L, DBF4, GPR65, SCML4, RPAP3, ARID4A, LYPLA1, MCTP1, ERO1B, MRPS15, SECISBP2L, TTI1, METTL4, PLXNC1, RDH11, OLA1, DERL1, RO60, BEND4, RMDN1, CCR1, DAP3, SMC6, SMARCA2, PHF21A, RAD50, KIF5B, POFUT3, EEA1, UBQLN4, CWF19L2, REXO4, MAML1, EFTUD2, PARP4, HBS1L, ASH1L, CHML, FAM13B, CCSER2, RABEP1, TBL1XR1, THAP12, WDHD1, SCN3A, KIF20B, PCYT1A, HPS4, FOXJ3, TMEM243, WDR48, CNOT6L, AGGF1, NFKB2, PEX1, N4BP2, PDE7A, WASHC5, CCDC88C, TMF1, PDE4D, ST3GAL2, CEP152, GGPS1, ARHGAP5, FXYD2, HSPD1, RBM22, NOP14, TAF7, GHRL, TRIM23, RBM41, ANKRD26, ZNF37A, RFC2, PAPOLG, HECTD1, CLCN3, PIK3R1, RAD17, TOP2B, WIPF2, GPBP1, ASXL2, HNRNPA1L2, ATG7, PCNT, SKIL, ASCC2, LUZP1, POGZ, RSRC2, PNRC1, PPP1R16B, GLMN, ZDHHC21, ROCK2, CEP290, NIPBL, TARS3, ARID1A, MSI2, TTC3, LAX1, CXCL1, PPIL4, DNAJC7, TRAPPC8, SETD2, ARID4B, PMVK, QRSL1, KMT2A, PDHX, ERAP2, CALR, MRPL47, MYO1E, PHIP, HERC1, EP300, CREBBP, RBM33, IER5, MED1, AKAP13, UBE2C, RNF19B, PDAP1, SIK1, DHTKD1, CACYBP, CCDC88A, EVI5, SNRNP200, TAF15, DGCR6, PLEKHJ1, INPP5D, TOP2A, IL12A, ATF1, SYNJ2, SULF2, CARNMT1, NR3C1, PTAR1, SLAIN2, CCDC82, XKR6, CASP8, STK17A, C12orf42, S100A8, PPP6R3, IRF4, OXSR1, MAP3K4, GGA2, BAZ2B, OPN3, NPIPB5, HAUS6, CYP20A1, TEX9, TIAM2, HMGXB3, USP12, CHD4, APC, CIP2A, NAA15, ERBIN, CLIP1, KCNH8, CEP135, LRRC26, APBB2, THOC1, EIF4B, NELFCD, CST7, PATJ, SLC39A10, KIAA0586, ANKRD17, THRAP3, CNOT10, NFATC2IP, PAK2, PDE3B, ZGRF1, GPRIN3, SUSD6, SYNRG, ZNF141, ATRX, LMAN1, TMOD3, PRPF40A, GEN1, OGA, TPSAB1, ZC3H8, AKAP17A, TSTD2, MAU2, MRPL1, SMNDC1, TIMCC, STAM2, LYRM4, SPTLC2, NCBP2, FIP1L1, PTPN2, PHACTR4, DCAF17, ARIH2, H1-3, UVRAG, RPGR, PLEKHA8, CCDC47, SH3BP5, PGAM5, UCHL5, STIP1, MAML2, LCOR, LRRC8D, ENPP4, CCDC43, ARHGAP42, TERF1, BLTP1, R3HCC1L, CORO1C, DDIT4, MS4A1, GRIPAP1, CEP95, KLRG1, USP34, HDAC2, XPO1, FAM161A, NFKB1, DZIP3, CEP83, BRI3BP, GOLGA3, APPL1, RNPC3, G2E3, FAM76B, KPNA3, PRKACB, PABPC4, PREX1, L3MBTL3, GOLGA4, ATR, SGMS1, MT-ND6, SIPA1L1, KLHL18, TLE4, HSPA1A, RDX, RHBDF2, UBE2J1, NFX1, HSPA4, LPGAT1, FKBP4, TTC14, FBXO38, ZNF791, UBN1, GSTT1, IFNAR1, EXOC3, EPS15L1, UTRN, TBCEL, MCPH1, ATXN7L3B, MBD4, ZC3HAV1, TAMALIN, USP3, LTN1, UHMK1, SNX9, NEK9, TACC1, RFC1, MIS18BP1, JDP2, CHD6, RNF213, THOC2, SESN3, RANBP6, RAB3GAP2, GLG1, SYNE2, DMWD, SRRM1, IST1, DYNC1H1, NUP188, TMPO, ELK3, EMB, STK17B, CDK6, SPAG9, HMGN4, PTPRC, GNL3L, ATM, LARP7, SMC4, AREG, NBN, TRIM26, MZB1, GRB2, USP33, RESF1, P4HA1, STAG1, DDX60L, IL33R, SKIC3, UBE2K, IKBKB, BRIP1, PBRM1, UBR1, TBC1D1, ZMYM4, ZMAT1, SMARCA4, DICER1, TUBB6, TRMT10B, ABCF1, TET2, NPM3, AFG3L2, AKAP5, NCKAP1L, FNBP4, PUM3, TRIP11, THEMIS2, ACADSB, FBRS, VPS13B, RBBP7, ICAM3, ATP7A, PRKDC, NGDN, EML4, TMED3, ALPL, MOB4, CCT6A, VOPP1, SETD5, PDCD6IP, PDCD7, AKAP10, FAM120A, TSHZ2, PRPF38B, ABRAXAS2, MSL3, PLEKHG7, KANSL1, SHPRH, PNPLA8, PPFIBP2, KAT6A, TARBP1, PTPN7, ZC3H7A, PWWP2A, RLF, UBR5, CCNL1, SCAF11, TIMM13, CDC40, PARP8, MED14, MICAL3, YY1, RASGRP1, ZNF217, WDR73, SMARCD1, RBM6, ARSD, RRP15, SEMA4D, HSPA8, PGAM1, C1GALT1, ESCO1, AATF, ATAD5, TTN, KISS1R, RASSF2, ABLIM1, TRA2B, ICE1, ELMO1, TCF4, ZC2HC1A, KIAA0232, IL18BP, ATAD2B, KDM3A, VPS45, LTB4R, PHTF2, KIF3A, RGS2, ANKRD36, FCHSD2, NPIPB4, DUSP6, TRIP12, DOCK2, VPS13C, CDC37, PHF3, AQR, EPC1, RASSF6, CCDC92, SRSF10, SYNJ2BP, MARF1, BACH1, RBM23, PNN, TRIM55, BPTF, SUCO, OBI1, SP100, IKZF2, DDX17, CERK, EIPR1, NRDC, RBM39, CNDP2, TFRC, DOP1A, SAFB2, NME1-NME2, CCAR1, CHI3L2, TLN1, STK38L, TRAF5, RUNX3, NAP1L4, ZC3H7B, CGGBP1, DNAJC1, PCM1, PARP14, CEP295, HP1BP3, TTC19, SDAD1, VASH2, RALBP1, E2F4, KIN, PRDM1, KDM1A, DBP, COPA, TATDN2, KRT5, WDR82, CEBPZ, ZNF764, BRF1, TRIM38, AGPAT5, COXFA4L3, ZRANB2, AFF3, FCER1G, PARN, EPB41, MXD4, BANK1, ZNF236, SUPT16H, URI1, SELP, XRCC5, JAK1, PRPF39, PITPNB, STARD7, KIAA1328, ZMPSTE24, ZC3H14, NIBAN1, JARID2, HELZ, NUCLEOLIN, STYX, SIN3A, ZFC3H1, CHAMP1, ROCK1, HERC5, HCLS1, CBL, ZNF638, RALGPS2, VEZF1, TXLNA, ZMYM2, SND1, MCM3AP, YTHDC2, WEE1, MTDH, ARFGEF1, MTX3, FUS, ARGLU1, ZNF814, LPIN1, ARHGAP18, ZC3H13, SERPINB3, RPS19BP1, SP140L, KRR1, RBM26, CDC27, UBE3A, IKZF3, MED31, TP53INP1, TNFAIP3, TAF11, GPATCH8, CRCP, U2SURP, MON2, NSA2, ANKRD11, TLK2, CDC42EP3, MAP4, PTAFR, RBMS1, MARCKSL1, DCP2, ASCC3, CAMKK1, DCUN1D1, GTF2H3, LUC7L, HNRNPA2B1, ZNF688, FUT8, LARP4, TRPM7, IRF9, CERT1, NUDCD3, LYN, EFCAB7, ALPK1, FAM135A, ZNF224, FKBP3, EIF3B, AP3S2, DBNL, GRAMD1C, HIPK2, SAMD8, GZMB, DNAJB6, INO80, DNAJA1, NIPAL3, TAF1D, R3HDM2, ATE1, GLRX3, NT5E, SAMD9, DMTF1, CBFA2T3, ATP11C, TASOR, POMZP3, SNX29, ASXL1, ANKRD36C, BRCA2, IWS1, DZANK1, ADCK2, MARCKS, APBB1IP, CCDC167, GNL3, CNST, MRPS30, UTP20, MAP3K2, STRBP, CPSF7, TMEM154, EIF3A, VPS35, AGL, PDCD11, ZNF770, MEF2A, MTA1, PSMA6, PKN2, DENND11, NBPF10, WNK1, CUX1, SNRPD3, WASHC4, HSPB1, MIER1, ZCCHC8, BORCS7, ERGIC2, RRAGA, CYFIP2, NAP1L1, TARS1, MILR1, SREK1, RSF1, DNAJC10, THOP1, FXR1, ACAP2, KIF2A, RBM27, C11orf58, ILRUN, ADIPOR2, ZFAND2A, PPP2R5E, DAPP1, LRRK2, TOGARAM1, BICD1, STAT6, TASL, TPT1, TCP1, PDPR, CNTRL, PEG10, SHOC2, NPAT, UMPS, SLC7A5, TNRC6B, MBD5, CFLAR, SP110, ZNF326, CIRSR, TNK2, GCC2, ATF6, NCOR2, SMYD2, DNAJB1, XPR1, TAB2, PAX5, TAX1BP1, SRP72, HSP90B1, XRN1, FBXW7, SCAI, TRAPPC10, NCOA7, SLC7A1, HELLS, NEK1, PPIL2, NBPF15, ADSS2, PIK3C3, MED13, CSNK1A1, STIM2, RBL1, YIPF1, CCDC91, ATF7IP, USP8, AFG2B, FYTTD1, ZBED6, RBM34, CEP170, UBR2, CUL3, DENND3, NDUFAF6, LTB, RPS6KB1, TYW1, S100PBP, EZH1, THOC5, CEP192, H1-4, C12orf75, SMARCC2, EIF2AK4, SEPTIN7, HSPA6, ZFR, PXK, BMS1, HSPA1B, AKAP9, CENPK, UTP18, GNA12, BAZ1B, ING3, ANKRD44, TTF2, DHDDS, RAB3IP, RNF111, SCRN1, PPP1R12A, LBH, HCST, METTL16, NCOR1, TIAL1, NUFIP2, RECQL, RAD21, RPS8, USP53, TLE1, DIAPH2, CFAP97, AP3B1, PA2G4, PDCD1, HSP90AB1, RBBP8, UBE2R2, MYO1F, BRWD3, RALGAPA1, DENND4A, ATG13, DDX3X, CCT5, DDX60, TRNT1, TMEM107, PTCRA, ZNF92, SMC1A, CEMIP2, SCAPER, TASOR2, SMG6, SACS, ARCN1, DGKD, CCDC69, SPAST, DNASE1, MGA, PIBF1, KDM2A, ATOSA, RCSD1, IL7, KDM4C, KLHDC4, UBN2, BDP1, TMED8, GALNT1, TUT7, DOCK8, HNRNPU, SUGCT, POLR2J3, RABL6, IBTK, FCRL5, RGS19, CAPN7, ZMYM5, YARS1, TPM3, USP1, BHLHE41, VPS13A, SFMBT1, SNX13, EPRS1, CANX, NOTCH2, RERE, C9orf78, CRNKL1, NAA16, AP1G1, CSPP1, LAT2, ABCE1, NRCAM, BTNL9, KATNBL1, RPLP1, BTN3A2, PLEKHB2, UBE2Q1, SLC4A7, ZNF830, IGSF10, BTK, CHD7, ACTR2, TRIM35, CGAS, RFWD3, KLHL6, TOMM70, CBLB, PNPT1, NKTR, ZDHHC17, ORAI1, S100A2, HEATR5B, ELL2, NCOA3, LRRC37B, DDX46, NECAP2, POLR1E, RNMT, VPS53, KLF6, OSBPL8, HSPH1, TXNIP, MLKL, BCAT1, NDUFS1, SMAP2, HNRNPD, CCT3, DAAM1, CDC14A, PRR4, L3MBTL2, DEK, IGLL5, CD46, RPL5, KPNA4, KHDRBS1, RB1CC1, PUS7L, VMA21, POTEG, MACF1, FSD1L, IREB2, SCAF8, DIS3, PTPN11, BLM, QTRT2, TSN, ETFDH, IPO11, TOX, HNRNPA3, MTIF2, CEP104, ARB2A, ATP11B, SCYL2, DDX24, TPR, ATF7IP2, DCAF10, TMEM161B, TDG, BIRC6, ZNG1B, PPP6R2, CCT2, ZNF106, GNB1, HUWE1, BAIAP3, FAM111A, SINHCAF, IL10RA, PAFAH1B1, DOCK10, FER, RBM48, MALT1, CLINT1, C1QBP, POTEM, PDK1, BCL2L11, LY75, PASK, MECP2, GMEB1, TNIP2, MAP2K7, ZNF675, RPSA, SSR3, PRRC2C, DDX52, TCF7, CREBRF, ZNF107, POU2AF1, MSH2, GORAB, AASDH, UBASH3B, EIF4G3, RSL1D1, DDX31, SYTL3, ZMYM1, TBC1D5, MLLT10, ZDHHC5, EPSTI1, SQLE, PRKAR2A, RPAP2, SLF1, SSH2, USF3, HERC4, RIPOR2, NUDC, AKAP11, TSPAN33, XAF1, XRRA1, LYRM2, MDFIC, ERC1, MARCHF1, RABGAP1L, FAM107B, DNAJB4, ZNF43, NCF4, FNDC3A, EEF1B2, TOPORS, TERF2, GPCPD1, FUBP1, SRRM2, TGOLN2, ITCH, HNRNPM, PPFIA1, MIA3, KMT2C, USPL1, UBC, MBNL2, GABPB2, NOP56, WRN, HERC3, BCL2, PFKFB3, CHN1, ITGA4, REV3L, MRPS33, RBL2, BCLAF1, FNBP1, ZMYM6, KIAA0319L, DHX9, MBP, CCDC117, N4BP2L2, CYB5R4, ZNHIT6, DNAJC9, MDN1, APAF1, SLC32A1, ERCC6L2, YME1L1, COPS2, SURF2, ANKLE2, TRIM73, SMARCC1, DOHH, RALGAPA2, CYRIA, USP16, OPA3, CHD2, COBLL1, ATG2A, SPEN, LNPK, TMEM184C, B9D2, TBC1D32, MTR, LCP1, AKAP8L, PUS7, MITD1, POLR2B, CHORDC1, SAMHD1, PIK3IP1, WDR11, RAC2, USO1, RBM12, LPAR2, FNTA, SORL1, SNF8, PCF11, RNF19A, USP38, CEP78, TCERG1, TMEM131L, TGFB1, GPATCH2L, STAU1, INO80D, MARCHF2, GNAI2, ZNF101, ARHGAP30, PTBP3, N4BP1, KDM7A, IL2RA, DYNC1I2, RPS3A, PPP1R18, RGS13, HOPX, G3BP2, CARF, MICU2, EEF1E1, POLM, MLLT6, XIAP, RNF216, NUP214, DOK2, FOXN2, SMC3, ITSN2, DCTN1, SMARCA5, SH3PXD2A, SRFBP1, RPUSD1, MTREX, GBGT1, DDX39B, BMP2K, CSNK2A1, ACIN1, KAT6B, ZNF708, COL19A1, PNRC2, FKBP5, PMS2, SF3B1, SYNE1, MTG1, EPC2, RUFY2, DPYSL2, IRF1, ATXN2, POM121, TNKS2, ALCAM, SOS1, ZNF302, CCNT2, TYROBP, CDK14, EXOG, HIVEP1, DFFA, PPP2R3C, HEATR1, IMPDH2, PTPRA, SNX6, CCDC112, SLTM, NOC3L, MAN1A2, TRMT13, GTF2A1, TMEM167A, LLGL1, BBX, STAT2, NOP58, SLFN12, CCDC174, GOLGB1, IPO7, PPP1R10, PPID, MSH3, NEDD4L, PLEKHA3, CELF2, EIF4G2, SCIMP, ANKRD13A, ZNF562, MARCHF7, TBC1D9, MBNL1, RBM25, PHF6, GABPB1, ZNF207, ARSK, MRPL19, CAST, VPS41, DHX36, WDR36, SLC12A6, MGAT5, CCDC93, CCDC88B, MYO19, AKR1B10, EIF2AK2, ST13, MT-ND4L, FRYL, TNIK, POLB, ZNF507, OTULIN, RBM5, PTPN4, THUMPD1, GRK2, TGS1, CHD8, CPA3, PHYKPL, FBL, MRPL48, ITPR1, RC3H1, PRRG4, IFIH1, MYO9A, DNMT1, TBC1D22B, REL, PLIN2, TCEANC2, AIM2, GTF2H2C, PURB, SCP2, CTR9, ERGIC1, RFX7, SMCHD1, RBM28, BAZ2A, GON4L, RFX3, PTBP1, ZNF800, BOD1L1, SEC63, PDS5B, WDR43, AFF1, MOB1A, CCDC57, WHAMM, MS4A6A, DNAJC21, TXNDC16, GNPTAB, MYSM1, IFI16, CR2, ORC3, UGCG, CEP350, SETX, SMG1, CUL1, HEBP2, SP3, ARL14EP, UBXN2A, DNAJB14, SMC5, RRP1B, ETS1, AHCTF1, GCC1, KARS1, TBC1D22A, LARS1, LRRC14, TSPYL4, JMJD6, SYK, MARK3, PPWD1, JPT1, BRAP, CENPC, CREBZF, ICE2, TAOK1, GAPVD1, DNAH8, SLC30A9, DUS1L, CYBB, ZFX, EREG, CD2AP, FGFBP3, DDX42, EXOC5, MZT2A, FRAT2, GPR82, TAF2, DHX29, SMARCAD1, SOX4, CDAN1, ANTXR2, ZNF33A, TLK1, PAG1, PPP4R3A, CDC5L, ZBED4, CTBS, UBE2Z, RIF1, ADAR, PUM2, PACSIN1, SERTAD2, PRP4K, THUMPD3, KLHL5, TSPYL2, STAG2, TCP11L2, ARID2, LRPPRC, PLAAT3, LNPEP, LYAR, GNPDA2, TFDP1, ZMYND8, ZC3H11A, TM9SF2, PBX4, NLE1, ATP2A2, MPHOSPH10, WAPL, PCGF5, NIN, CUL5, SH3GLB1, RANBP2, PLEK, SSR1, PRDM2, CHD9, DHX38, CLK4, HRK, EXOC4, HSPE1, WRNIP1, VPS4B, SPRING1, C9orf85, NUP155, ZNF460, UBXN4, SLK, OPA1, ZNF44, KDM5A, AKNA, PYHIN1, JMJD1C, CNOT2, ANKRD28, IMMT, SENP6, PRKX, ARAP2, RAB11FIP1, CTCF, HSP90AA1, CCDC186, ZZZ3, GLRX5, PHF14, RASA2, DNASE2, UBL3, AMBRA1, IL13RA1, TP53BP2, RPN2, RPL6, FGD2, MT-ND5, TAOK3, SLFN11, AGTPBP1, COL4A3, ZBTB1, CCPG1, CHD1, ARFGAP2, PEX19, RFTN1, PILRB, DNAJA4, GSPT1, MYCBP2, MMP1, AHSA1, DDX5, FYRD1, RCOR1, IQGAP1, APPBP2, DNAJC2, CMTR2, NBPF12, NARF, SOCS4, ATMIN, ZNF567, ZBTB38, XRN2, ACSL1, NT5DC1, DNAJC13, CXCL6, TMEM131, GSAP, GALNT10, PCNX1, PPP2CA, ITPR2, EFR3A, SIRT7, CCDC6, SPTAN1, IDNK, ENTPD5, DIAPH1, PPP1R14B, YIPF4, RNF168, GRK3, MTSS1, NBR1, IQGAP2, CYLD, SIKE1, TESPA1, IDS, HIF1A, TMEM123, UPF2, BASP1, SSRP1, PPP4R2

Column: 41467_2020_20358_MOESM9_ESM.xlsx-PB-upregulated-gene
Caption: of DEGs were detected in each cell type (Supplementary Fig. 3a and Supplementary Data **6**)  Supplementary Data 6
Genes (642): DMKN, MFAP5, CLN8, KRT14, PCOLCE, SPAG4, HACD4, PIN4, TMEM14A, MID1IP1, XPNPEP3, C3orf70, RBP7, S100A4, KLK1, SMKR1, GLT8D2, ACTRT3, ABT1, CCNB1IP1, BAMBI, ADH5, C1QTNF3, FBN1, RNF146, HTRA1, EMP2, NUDT15, C1QA, BLVRB, BMF, FABP5, CD69, OMD, SGCE, SMDT1, NDRG2, MT-ND2, ARMCX6, TREX1, ATOH8, A2M, TIMP3, AMN, TRDMT1, LUM, S100A6, SERPING1, CD9, IL5RA, KRT6A, PBX1, MNMIP1, TMEM60, TACSTD2, FAM53C, BOLA1, MGST3, CILP, VEGFD, HBA2, CENPM, TNFRSF18, LTBP3, SLC25A17, OMG, ANGPTL7, WLS, KRT5, MILR1, FAAH2, EFEMP1, KRT15, BOLA2B, TUBG2, IGFBP6, GPR146, DUSP2, RASGEF1B, OGN, PYGL, PLPP3, COL16A1, GZMH, CALHM2, RALB, S100A2, ZNF626, SH3YL1, TSPAN2, PPTC7, CNN3, TIMP2, ACCS, CYP27A1, MCOLN1, BEX3, PRRX1, PTPRN2, RASGRP3, TNS1, ADISSP, ARHGAP10, CST3, AKR1C1, SFRP4, INPPL1, ANXA2R, NME4, CDH13, RNF25, ENTPD1, HOPX, SPOCK1, TTLL7, LYPD6B, SFRP2, AGTR1, ALDH1A1, SERPINE2, SNX27, COL1A1, MEDAG, FMOD, SNX7, HLA-DQA2, NAA38, TMEM45A, SPINK2, COMP, EFS, UCP2, MUS81, FBXO4, HSPB2, SPART, RPS17, TMEM242, MRPS21, CDKN1B, ELN, FAM229B, NELFE, GREM1, RASSF4, BMERB1, FXYD1, THNSL2, PTPRD, TCEAL4, SYCE1L, VSNL1, PTGER4, COL3A1, TMEM176A, CYB5R4, NECAB3, PMP22, GALNT11, GDAP2, SPATS2L, ADH1B, FN1, CTSL, NT5C3B, SDR42E2, SIRAL2, PDLIM7, SFRP1, BCAR1, CD14, MMP2, FOLR2, WHRN, NCALD, BCL2, C5AR1, PTGFRN, RIC3, HLA-DMB, GIGYF1, ZFYVE21, LIN7B, SLC7A8, NFATC4, TSPYL1, CA11, F13A1, HEBP1, FKBP7, UROD, DCN, TBC1D14, VCAN, ALDH3A1, ZNF513, CMAS, LRRN4CL, FBXL15, HIGD1B, TP73, IRF8, JOSD2, TSTD1, SERPINH1, OLFML2B, PDE1A, IFITM1, RSPO1, FGFBP2, MX2, SNX22, TNC, PCOLCE2, CPE, PMM1, RERG, EID2B, COL1A2, C1QTNF2, FBLN2, DCK, E4F1, PLBD1, KRTDAP, STAB1, ATAD3C, NUPR1, KRT13, LRP1, MYO6, LMTK3, TZMP1, WNT10A, FXYD6, FGFBP1, ANAPC10, C1orf21, FMNL3, REM1, FLII, MPV17L2, IGFBP2, UGT2B17, SELENBP1, PHYH, REX1BD, TMEM220, AEBP1, DST, WBP2NL, PTGFR, TMEM126B, ZC3H12A, KRT4, MMP11, CAPG, LY6D, RNF167, SORBS3, MT-CYB, CFD, SIGIRR, MT-CO3, PPP1R11, ALDH2, HMGCL, DES, ANTXR1, RTL8C, COMMD7, MT-ND4, SPINK5, SLC40A1, CIBAR2, TPPP3, FCRLA, BEX5, COL6A2, SH3BGRL3, C7, COXFA4L2, CRELD1, STX8, JAM2, RBAK-RBAKDN, TRO, ZNF880, COL14A1, DPT, CTSO, GXYLT2, SPN, SMOC2, MTLN, QDPR, HVCN1, HLA-DQA1, PLAC9, POSTN, PLTP, CALML3, FSTL1, FDFT1, LGALS3BP, RBP1, MT1F, CPQ, RNASE1, CAMK1D, S100A11, PPL, TM2D3, MGP, UCHL1, SOCS2, DTD1, CBX1, RPL36A, FAIM2, GSTM5, CD36, CSF1, S100A9, CD34, CAVIN3, BGN, H3-3B, DHRS9, BRK1, SRPX, ROGDI, MATN2, SETDB1, SSC5D, ISL1, ARHGEF25, APOE, LYZ, CCL8, SPON2, SLIT2, MAMDC2, CHPT1, LAMTOR1, CSTB, S100A10, APOD, PTPRF, NTRK2, GPNMB, EPS8L2, SFXN3, ESS2, PLXNB2, CLEC3B, HLA-DOB, PKHD1L1, C1QC, H2AC6, C19orf33, CDA, SPRR3, TNFRSF4, BCL7C, PAQR6, SMIM29, TTC31, BRSK1, LYVE1, LYPD3, DPF2, BICC1, PPIC, THBS2, ZNF771, COL9A3, RBFOX2, P4HA3, VAT1, CCL21, PLCH2, SKP2, PODN, ZSCAN18, COL6A3, MT-ATP8, DAB2, IL1B, TRIM29, ADTRP, KRT18, CLDN11, LAMB2, HERPUD2, NPTX2, THY1, IL23A, SNAPIN, AMPD1, TMUB2, MIMS2, QSOX1, MYOF, TNFRSF1B, CTSF, CD52, CRABP2, SDHAF1, C1R, GAMT, SPRTN, COA4, LTA4H, ENAM, TMEM140, RABGGTB, UBXN11, COL5A1, MMP23B, MFGE8, PBXIP1, LST1, DUSP23, NFKBIL1, NSG1, ROBO3, CCN5, MMP14, FIBIN, ZNF581, COL6A1, LPAR1, H2BC11, COL17A1, FAM168A, STAT4, KLRD1, GSN, GSTM3, CD3D, CXCL12, PKP2, PERP, PSMG4, FBLN5, SPARC, FXYD3, COL5A3, LMBR1, NPC2, DSC2, HLA-F, SFN, TCF21, MYL2, PDGFRB, PTPRS, PIDD1, C1orf56, SIGMAR1, C1S, HIBADH, KRT8, LGALS7B, H2AC20, DYNLT1, HBB, PIP4P2, CYFIP2, GEM, CTHRC1, DPEP3, XG, CAMTA2, SERTAD2, PTHLH, ACYP1, ACVR2A, DLGAP4, ZNF846, APP, ANGPTL2, LCK, ZNF444, EEF1G, VAMP2, HIGD1A, HSPG2, BDH2, FAM162A, C17orf58, TSPAN6, SMIM8, FHL1, MANBAL, F2R, EIF5AL1, ECM1, H3C4, PLA2G2A, ARL4C, CCS, IFI44, AKR1C3, COL12A1, MAN2C1, LETMD1, P4HA2, SZRD1, ECM2, VIT, MT-ATP6, UBE2E3, PTN, RNF130, CARD16, ACTG2, IGFBP7, CD96, ZFAND2A, PTGES, TNNT3, OLFML3, CALML5, PAIP2B, ESD, MRGPRF, SELENOP, MXRA8, ZNF83, SDC2, LHFPL2, PDLIM3, C3, PI3, HHEX, C8orf88, COX7A1, A1BG, AREG, CD8A, UBE2D4, APOC1, ASPN, MFAP2, CCDC80, NT5E, PABIR1, DCTN6, ETFRF1, KRT1, RAMP2, MFAP4, AIDA, JCHAIN, SPARCL1, ZNF211, GJA4, PDGFRL, BEX2, KLK11, FRZB, CYBRD1, CHP1, OSR2, RHCG, SORT1, ISLR, CSTA, PLEKHA5, AHNAK2, PLXDC2, SMIM14, LOXL1, LCN8, DHRS12, S100A14, PRSS23, PI16, PROCR, NTAN1, SERPINF1, STX10, ARRDC3, RGS3, DAGLB, CLMB, SPIN2B, CFH, DPYSL3, DHRS3, CDC123, ESYT1, USF2, PRELP, BCAS2, YPEL5, PPP1R14A, COX4I2, GPX3, DNAJC12, CXCL14, PLPP1, LTBP4, S100A8, CNPY4, HTRA2, NKG7, MGST1, CYB561D2, TNXB, CIART, ZDHHC24, H2AC18, KIF19, MTMR11, SPRR1B, EPB41L2, LHFPL6, LLPH, MTARC2, CREB5, TUBB2B, SPINK7, PFN2, B4GALT7, PER1, IGF2, SBSN, ITIH5, ITGB1BP1, INSR, TMEM176B, HBA1, RAPH1, C1QB, F10, C2orf68, SLIT3, MT-ND3, TRIM21

Column: 41467_2020_20358_MOESM9_ESM.xlsx-PB-downregulated-gene
Caption: of DEGs were detected in each cell type (Supplementary Fig. 3a and Supplementary Data **6**)  Supplementary Data 6
Genes (1429): CCPG1, RANBP6, IL27RA, CDK5RAP1, ARFGAP3, GABPA, NUSAP1, MAPK6, RNASE6, RBL1, QSER1, KLHL28, PWWP2A, LAX1, VPS41, H2AC17, IL33R, MXD4, MUC4, CCDC18, EHMT1, TASOR, ERN1, GPD2, TOP1, JMJD1C, CLPX, PDIA5, CD180, CENPF, THADA, HYOU1, MTREX, PHYKPL, ALYREF, CNKSR1, FKBPL, IDH2, TOP3A, DNAAF10, OXSR1, MSL3, PCLAF, CNKSR3, FKBP14, DTX3L, ZNF107, ATF6, PEX6, HSPA14, PPP1R12B, MAP3K2, ASH1L, TM9SF4, ZSWIM6, EVI5, NOP58, FNDC3A, BTK, BRCA2, NDUFAF6, RAB8A, PDK4, EFCAB14, KTN1, SP3, ACSL4, ZBTB41, SCN3A, FASTKD1, SLC33A1, ZNF628, PNPO, SMG1, ADAM28, APOBEC3B, BMP6, CHD6, TOP2B, TARS1, XRRA1, PIK3R1, ATP8A1, ANKRD16, TPSAB1, MRI1, U2SURP, ZWILCH, H2BC9, CYLD, RSBN1L, DCP2, NAA15, XRN1, TICAM1, SGK1, MON1B, MT1A, POLR2A, NBN, DTNBP1, BAZ1B, TRIM44, DUSP6, CCDC47, STRN3, NSUN6, DDX18, BAZ1A, ZNF33A, LTN1, BCL2L11, CTSG, FUBP1, ZNF248, NAMPT, RNF19A, TRAM1, YARS1, MED17, PUM1, KIF21A, EIF5B, CEBPZ, CCP110, MTMR6, TPP2, FRS2, CENPC, RERGL, PRR14L, CRLS1, NPAT, HELB, MAFF, ZZEF1, UPK3A, ZFHX3, MTCL1, GRWD1, ETS2, COBLL1, RB1CC1, HIPK3, LCN2, ENTPD4, DHX36, SLC1A4, CEP135, TSNAX, SLCO4A1, BMP8B, GPR180, CEP63, USP33, HNRNPR, DNAAF1, POGLUT1, CCL1, MKNK2, MYEOV, IL7R, ZNF827, PIBF1, CHD2, SNX13, PPP6R3, LARP4, BCLAF1, HCFC2, PSPC1, EPB41, THOC2, CDC5L, ACTN4, POLG2, NEDD4L, APBB1IP, IPO5, NUCB2, POLR2B, PHF20, SEC14L1, RASD1, RNF213, FNDC3B, SYNCRIP, CKAP5, MLKL, ARMC6, GBP5, IQGAP2, AASDH, ATF7IP, DDX46, SYNE3, EXOC5, PRPF19, ZRANB2, AARS1, CKAP2, LARP7, FBXO5, CXCL6, AP3D1, S100P, CAVIN2, RAB11FIP2, SORBS2, SPACA3, DIAPH3, PDCD7, ATP13A1, ZC3H7A, USP47, CPNE3, APPL1, H3C12, CASP3, SLC16A7, CD2AP, AP1G1, TMEM214, SPAG9, ECI1, ALCAM, ERCC6L2, CKAP4, IMMP1L, MIA3, SMARCA2, BPTF, SLC38A5, SLC35C1, PHACTR4, KDM3A, SCAF11, ERAP2, ZNF100, SEC63, LEO1, POMZP3, RPAP2, HOXA7, CDC16, UBAP2, TBC1D15, RANGAP1, URI1, TRIB2, PCMTD1, SF3B1, TAS1R3, FADS1, SAXO6, NFKBIZ, LDLR, DDX3X, RAD50, CDK6, SEC61A1, USP1, BASP1, TGS1, TVP23C, IFRD1, C11orf96, MTOR, SAMD9L, FBXL3, KNTC1, HSPH1, MMP3, GATAD2A, SET, SCGB3A1, NBAS, GTF2I, SFPQ, RCOR1, SETD2, CHAC1, SP110, DICER1, CAPN7, VARS1, PCNX1, MT-ND6, KDM5A, EEA1, NCOA3, HPGD, REV3L, PPP1R10, BMS1, NKTR, SMAP2, TCIRG1, RPRD1A, MAN1B1, CAMK4, ILF3, EDEM3, MARCHF2, SLC16A1, CSNK1A1, TGOLN2, GOLGB1, PRR4, CYSLTR1, REXO1, LEMD3, TIMM50, DDX39B, BLM, ACSL3, SSB, TMEM87A, H1-5, RBM27, ZCCHC8, CDC27, FSAF1, FAM43A, PLAUR, ZFP69B, PEX1, ZC3H13, GPBP1, KMT2C, UBE2O, CLK4, LBH, TOMM40, SLC2A6, SPCS3, GLYR1, EIF2AK2, SMC5, MGLL, PILRB, STAM, VPS13A, CHM, MRPL37, ACTR2, ARCN1, SRP72, EPM2AIP1, USO1, H1-3, PUS7L, SERPINB1, CCDC66, TXNDC16, PALS1, MTRFR, AKAP10, RECQL, SSBP4, MAPK14, AMER2, APOLD1, UBE3A, MAP4K5, ZFC3H1, ABCC4, IFI16, MCTP2, MT1M, IGLL5, ASPHD2, SLC25A44, RBBP8, WASF2, DDX24, CCDC146, TM4SF1, KIAA0040, OXCT1, DCLK2, LARP1, VGLL4, ZGRF1, ZNG1B, YY1, TRIM56, SMARCC1, LMNB1, NSF, TIMM8B, SPSB1, SLFN12L, PTBP3, ANKRD26, SEPTIN7, SCFD1, B9D1, ACAD9, ORAI1, GADD45B, AASDHPPT, BLTP2, TRMT13, CEBPB, EPHA2, SNX29, CDKN2C, PKIA, NBPF15, ARX, ZMYM4, COPB1, PMAIP1, MXD1, PLOD3, CTCF, USP8, PDIA4, MAP3K9, ATRX, SAMSN1, NRROS, DDX1, TMEM263, FBXL6, C12orf43, SKAP2, LUZP1, RGS19, CCL11, NACA2, KDM2A, CDK17, RBM5, HSPD1, ZFYVE16, TOB2, SHE, USP15, BICD1, NSD1, CDKN2AIP, CDK11A, CHD1, ATF7IP2, TCF19, DROSHA, PLA2G6, MYO5A, AGR2, PCYOX1, DNAJC10, STAT3, GUCD1, AFF1, SQSTM1, QRICH2, SKIL, KHDRBS1, VPREB3, FKBP5, NOL8, GAK, UTRN, C3orf38, SCAPER, CD93, TMEM158, CHD9, PRP4K, BCL6, IFI30, TOLLIP, HCFC1, ZMPSTE24, METTL1, SELE, H2AC12, HSP90AA1, SLC38A10, LRG1, N4BP2, CD38, REC8, GSPT1, MUC5B, ITGA3, NIPAL3, MSL2, SRRM2, TAF7, SLC39A8, TRIP11, BDP1, BOD1L1, UBE2S, CUL5, NRARP, PSMD2, CSF3, DDX5, R3HDM1, RNF123, SETX, ARFGAP2, HSD17B12, TUBGCP2, TLCD4, IMMT, ABCD2, CEP290, SEL1L3, GPR135, CCNT2, SLC39A10, ARHGAP11A, KIF20B, ARGLU1, PGS1, PNRC1, ACADM, PLXNC1, CXCL1, BUB1B, MARCHF7, AGGF1, PRDM2, TACC3, IFT74, ZBTB11, DCBLD1, LRRC37A2, NUP214, ALDH1L2, WWC3, BCAS3, ERF, TNIP2, LYSMD3, PLIN3, ATP8B2, GEMIN7, SRM, ZNF800, VCP, MTHFR, SLTM, CSRNP3, SMARCA5, GSTT1, CLTC, PPP2R5A, APOL6, SSR1, P4HA1, HDC, MEF2A, LTC4S, CERK, APC, ARL13B, PRKACB, MATR3, PPP2R5E, TNPO1, ZNF426, GNL3, CD46, PLCB2, PURB, C8orf34, ACSL1, CD79B, MFAP1, ERLEC1, SRL, GABPB1, GGT1, AGA, ACOXL, NOS3, RPL22L1, KIF5B, PGM3, USP38, FGD3, HOXD10, UBR1, GPRIN3, RHOBTB2, DNAJC21, FCN3, RHOB, PRKD3, TUT4, CWC22, PARN, SMC1A, PNO1, MARK3, RAF1, H3C3, CAAP1, LDHA, MAP4K4, H2AC14, ARHGAP18, ZC3HAV1, EOGT, ANKRD11, LIN7C, UBR2, MTDH, SLC17A9, PLEKHB2, SLK, EIF4G3, PHIP, TUT7, HNRNPU, ERRFI1, PRPSAP2, SMARCAD1, CAB39, DOCK8, FYB1, OSBPL8, GPATCH2, NEDD9, DPEP1, HDGF, TAF5, UGGT2, WDR43, DDHD1, MED13, C2CD4B, CNOT4, VIRMA, AQP5, EPC1, PRPF38B, ARID2, IARS1, STAG2, TAX1BP1, NXPE3, AKIRIN1, SLC2A3, SIL1, SQLE, PTTG1, SLC12A6, ELP4, ELF2, NBPF12, AP3B1, SYNE1, FDX1, DFFA, TAOK1, ICAM1, IL6R, ZNF638, TRAPPC9, KMT2A, HMGXB3, PSMD1, GAR1, NNMT, ACAP1, OTUD1, HUWE1, COPG2, WRN, ACAA2, PRKDC, FOLR1, ZNF184, PARP1, GLCCI1, TMEM70, AHCTF1, ACSS1, ERC1, PBRM1, GZMK, NT5C3A, POM121C, SLC4A7, PNP, RGPD2, MBD2, TXNDC11, PHF23, MINDY2, SMC6, MFN1, PHKB, BTBD19, ZNF280C, CLINT1, PLSCR1, SUZ12, TENT4B, ZMYND11, TAPT1, HPS5, MIOX, FLOT2, UBE2Q1, DZIP3, RAB3IP, HNRNPAB, GK, SCGB2A1, TRIB3, CEBPD, ZNF92, TCERG1, PIGA, ADAMTS1, CCAR1, BTBD1, ANKMY2, CXCL5, LSM14A, MAN1A2, C1GALT1C1, HMGB1, H4C3, HID1, CEP97, IBTK, XBP1, PPP4R3B, UNC45A, FSIP2, ITGAL, SKA1, PDS5A, DNAJB14, SMAD1, FNBP4, NRBP1, CTNNAL1, CARMIL1, KLF12, IK, CNOT2, ITGB7, PPID, TRIM73, CLPTM1L, VEGFA, CIP2A, ZFP91, ATE1, CEP57, TSC1, DIS3, H1-4, SHCBP1, GTPBP10, SERTAD1, PEG10, EXOC1, TBC1D1, HECTD1, SPATS2, TUBA1C, DHX9, ATXN2L, MYBL2, PAG1, MON2, UBXN4, FBXL22, CPT1A, USP34, VPS13C, BHLHE41, TAOK2, ARID4A, TLR6, LIN54, SLC20A1, TOP2A, CASP10, KLHDC4, XPO5, SMCHD1, BORCS7, TPX2, KCNA3, FAM107B, WWOX, AIM2, PDE4B, MAP2K4, PITPNA, UBXN7, AKAP8, SRP54, KIDINS220, OSBP, FCHSD2, ZNF408, CHD4, CWC25, CES2, QRSL1, HERC4, ALG8, GYS1, MMP19, ZNF410, RRM2, HBS1L, CALCOCO1, SCAP, TRAF3, ELL2, PPP1R9B, LACTB, ZNF536, NOTCH1, RLF, IL10RA, RBL2, CCR10, TSLIG3A, TLE4, CPLANE1, PARP9, HEMK1, SYBU, TOPBP1, CLSTN3, SLC66A2, CWF19L2, SMG7, EHD3, SPAG1, MED14, UBN1, BRI3BP, FOXK2, RAD17, BTBD7, SAP30, PLCG2, YWHAH, ACKR1, ABCF1, SBNO2, MPND, NT5DC2, SPTY2D1, NOP14, XRCC5, RUNX1, GZMB, MINPP1, YBX3, PLN, POLR1F, RHBDD1, GPAA1, MBTPS1, CNOT6L, USP12, MYCBP2, CCDC6, SRSF11, DYNC1LI1, CLP1, MAN1A1, CLIP1, SLC30A9, ARC, CGAS, CHORDC1, MSH3, PNPLA8, CCDC186, SAFB, FAM241A, LBR, TTC3, JMY, OASL, EHBP1, MPHOSPH9, IRAK2, DBF4, RGPD1, MRPS22, LCP1, PARP14, KIF18A, ZNF518B, GOLGA3, TNFRSF10D, CNTRL, LAP3, MLLT10, WFDC2, LPCAT4, HNRNPA2B1, TUBGCP3, PPIB, ZNF141, NET1, JAK3, RND1, WARS1, DIDO1, PIP5K1B, CXCR4, DRC9, DEPDC1, ASXL1, SRPRA, CABIN1, NELFB, CRNKL1, MGAT4B, PRRC2B, HIPK2, PRDM1, PALM2AKAP2, WAPL, OSBPL2, ZNF292, SLC44A1, ZNF430, CALU, CEP350, DNMT1, SUPT6H, CDC14A, CHAC2, PARP4, FBXW7, AARS2, NOC3L, UFL1, EGLN1, RDX, NCOA5, TBC1D9, PRRC2C, TRIM23, UBA1, PLPP2, ARMC9, PRKCB, FCRL5, IRF1, ELMOD2, ATM, RAI2, CDC42EP3, KDM4C, MPDU1, SHOC2, TUBGCP4, POLR3B, PAK2, PLXNA2, IFIH1, TPCN2, MORC3, ATP2B1, LTF, SEL1L, RSPH1, SSH2, MACF1, DNM1L, HSPA13, CCDC134, DNAJA4, KDELR2, ZNF43, RPN1, SEC24D, PMEL, CTAGE1, ZNF678, KIAA0586, SLC38A1, NFXL1, SLC35G5, THRAP3, BACH1, SYK, GNL2, LASP1, SLC6A12, ARHGAP26, SAMD9, CCL25, SOS1, MBNL2, DENND5B, DDX52, ARIH2, PSIP1, GTPBP6, KCNN4, DESI2, FAM133B, RPP14, SYNRG, UBR5, NRDC, NUFIP2, EIF3B, RRAD, CPSF2, RSRC2, CUL3, CCHCR1, EZR, SLC12A9, ECPAS, GMNN, RNMT, RASSF1, STAG1, PTPN1, COPA, CSNK1G3, PPFIA1, HLTF, MZB1, BCCIP, SOX17, PPIF, PCF11, CEP128, HIVEP2, AIFM1, TMPO, CCNK, CCDC71L, BATF, NR4A3, FH, ARHGAP15, DYNLT5, MED13L, H2AC16, TBC1D23, LGALSL, PCNT, DNMT3A, SIRT1, SLC52A2, DUSP4, GPS1, AFTPH, TLN1, SLC41A1, ZNF148, TXNIP, NUGGC, SLMAP, GIGYF2, IGLL1, FOXRED1, ITPR2, TRIM38, HP1BP3, CDK11B, KPNA4, RANBP10, MBTD1, CFAP97, PMM2, H3C8, OPA1, TMEM238, PDRG1, USP48, EIF3A, ITM2C, YKT6, ITGA4, RBBP6, PCM1, RBM47, H3C2, ROCK1, PELO, SLPI, SNX9, AGTPBP1, AKAP17A, IER5, TTC14, TRNT1, CUX1, PHF3, EIF4G1, YIF1B, NCBP3, CEP162, DXO, GGA3, ST8SIA4, KCTD7, GPT2, PRKCI, USP16, ASNS, DCAF6, MALT1, PTP4A2, SMC3, CYP20A1, TUBB4B, IDE, RFXAP, HCST, PTP4A3, RFC1, ADM, SIPA1L1, SLC18A2, DMTF1, CPA3, DHX29, NFKBIB, CYP51A1, HSP90B1, DMXL1, RCCD1, RBM26, PTPN11, ZNF460, ART5, ZNF217, SKIC3, ATOSA, CD1D, ADRA2A, HIF1A, TAF1B, ORAI2, CDKN3, ATR, ENC1, TGFBR2, ESCO1, HIF1AN, SMARCD1, EMC1, WNK1, CCSAP, ICE1, RB1, AFG2A, LARS1, TNKS2, PLCL2, TPR, RGS13, TTC17, TMEM131, TEX14, KPNA1, WBP11, SYNE2, SPEN, DDX54, IRF9, TMF1, INTS13, AKAP9, MPHOSPH10, SLC9A9, TARDBP, GLG1, CDC37, FAM114A2, ESF1, NPIPB5, GLS, RAD21, RPAP3, IL24, CCND2, ERICH1, ZFR, PDS5B, AKAP8L, SELP, RNF6, COPB2, B3GALT6, PPOX, CPAP, CYB561D2, POLN, H2AC11, SF3B2, ZNF770, TRMT44, RALGPS2, IL11, RESF1, CASP8, EPRS1, CCDC144A, PPP4R2, ICAM4, HEXIM1, UTP14A, IRF7, TMEM184B, YTHDC1, RNPEPL1, SECISBP2, GOLGA4, TAOK3, FRYL, AFG2B, SENP1, XIAP, EXOSC8, CCDC117, SERINC2, CLIP4, SHPRH, H2AC13, TRPM7, LMAN1, TSTD2, HGF, BRAF, ANKEF1, PCCB, PTPRC, ANKRD12, HES1, DNPEP, UBE2V1, CPEB4, ADGRG5, ASCC3, CEBPA, BRPF3, ADA2, PHAX, RRBP1, GOLGA6L4, TOR3A, BUB1, STAT1, SLC1A5, MBNL1, ELF3, CLIC4, RPS6KA3, SELENOI, DHX15, NUCLEOLIN, CHST7, IWS1, KCNK6, ARHGAP25, SMC2, CCL3, HERC2, GTF2A1, ARHGEF12, ERBIN, TNFSF8, GPCPD1, TROAP, PPIL4, THAP12, CTDSPL2, SLX4IP, GCC2, VPS36, PWP1, SNRPD3, NRG1, CCT2, TTC19, HDLBP, ACAP2, GSDMD, CCNC, GLDC, TDG, ATXN2, KIF27, MTA3, AQR, RRP1B, GAPVD1, RIC1, CFDP1, ADAM10, FEN1, NDUFS1, ELF1, TAF4B, MIS18BP1, ANKRD36C, HOMER1, USP3, STT3A, ANAPC2, MMP1, OSBPL3, DENND4A, PGRMC2, WDR7, HSPA5, APOBEC3A, YME1L1, BRD8, SRSF10, NLRP7, BIRC5, ELOVL6, EBI3, CCR2, DNAJB11, BIRC6, ODF2L, SMC4, WDR36, CCNH, PPP4R3A, LTB, ANKIB1, EXOC2, TOX, REXO4, SULF2, PHF20L1, ANAPC1, PDHB, HMGB3, SREK1, GALC, NOP56, SLC7A1, SLAMF1, ISG20L2, TMT1A, CLCN3, GGCX, SON, YTHDC2, STIM2, IKZF3, ASPM, RBM25, THOC1, EPSTI1, ANKRD36, PDE4D, EP300, DYNC1H1, RIF1, SIAH2, CCDC88A, XRN2, DOCK10, ITSN2, FAM171A1, UBC, PIK3CG, RPN2, RSRC1, SLFN11, RAD51B, MKI67, UBE3C, RASA2, CHID1, PPIP5K2, HNRNPD, DDX21, ZNF165, CCL23, KAT6B, PRPF40A, HLA-DRB5, PKN2, CSPP1, HM13, SLA, NIPBL, EEFSEC, PSAT1, VAMP1, STX17, CHD1L, SPIN2A, UBE2C, CDH15, FUT8, MAN2B1, NCOA7, KDM4A, MBP, BLTP1, EIF4A3, TRIM27, KIF2A, TM9SF2, EZH2, SECISBP2L, CXCR3, G2E3, TNKS, MNAT1, CDK14, SNX25
